Gene lists read by software from the paper's tables and supplementary files (Rummagene). Names were converted to human gene symbols, whatever the organism studied; row order is not kept.

Genes (35): ACTN1, AHSG, ANXA2, APCS, APOD, C1QA, C4BPB, C9, CAP1, CFD, CLEC3B, COL6A3, COMP, CORO1A, CRP, CRTAC1, DPYSL2, EFEMP1, FN1, GSN, H2BC13, LRG1, PFN1, PGD, PON1, PRG4, S100A8, S100A9, SAA4, SERPINA4, SERPINA7, SERPINB1, TF, TGFBI, VCAN
Column: antibiotics-13-00346.nxml-Table_3-Gene_Name

Paper: PMC11047638
